Paper: PMC11061611 (part 7 of 10)
Source: Rummagene, which extracts columns of genes from supplementary tables. Genes are given as human symbols even where the study used another organism, and not in the table's order.

Column: cd-23-0857_table_s4_suppst4.xlsx-NK_F1-pNK2_FU1_shared_histone
Genes (89): CDK1 OGN PSORS1C1 GGH CLSPN SLC25A5 MCM10 ANXA2 PDIA5 POC1A GTSE1 GMNN H3C3 RTN4IP1 HMGB2 SMC2 FANCD2 TREML2 PRELID3A HTRA1 CDC45 TUBA1B NME1 ESCO2 KNL1 GRHL1 ETV2 PTTG1 NCAPH PRC1 FRMD5 H1-4 ASPM WNT2B CHEK1 AAAS TLCD3A CDCA7 H3C2 APOBEC3B H2AC16 FBXO5 CDKN3 H3C11 TMEM237 EXO1 BRIP1 TPX2 E2F8 KIF15 TUBB ACTL6A TMPO SMC4 NCAPD2 H2AC13 NUSAP1 UBE2C H1-3 MELK HMMR RRM2 BIRC5 CENPF H2BC26 KIF23 PAICS RNF32 CALML4 CNTROB ERCC6L RFC5 KIF22 HELLS SKA3 DTL EFCC1 FAM111B NCAPG H1-2 PKMYT1 MKI67 MYBL2 TYMS MACROH2A1 HIRIP3 H1-5 UHRF1 H4C3

Column: cd-23-0857_table_s4_suppst4.xlsx-NK_F1-contaminant
Genes (90): CDA FAM43A TMEM178A FCER1G HES6 CD200R1 PTMA LDHA ADGRG3 DACH1 CLIC3 SMAD9 CLDND1 DNPH1 DUSP2 IL2RB EIF3G CRIP1 GZMK GLIPR2 PPP1R14B ACP5 JUND CXCR4 NXPH4 BCO2 LY6E GLIS3 RGCC WIPF3 IGFBP2 METRNL KLHL6 ITGAE GZMM BCAR3 DUSP4 KRT86 TYROBP DKK3 IFITM1 ITM2C IL18 CNN2 EPAS1 GSTP1 GPR183 CD81 ROMO1 IL9R EPYC CD9 BEX3 LDLRAD4 IFNGR1 IFITM3 GPR35 TESC CAPG KRT81 FASLG MAFF EPHA1 UBE2L6 PLEKHA5 NBL1 CDHR1 COTL1 EPB41L3 YPEL5 PMEPA1 HIC1 LAMB1 STRBP TBCD IFITM2 FAM177A1 QPCT LAPTM4B CYSTM1 JAG1 PPIB SOCS1 PSME2 CEBPD CXCR3 SRM NCF1 DTX1 MATK

Column: cd-23-0857_table_s4_suppst4.xlsx-NK_F1-contaminant_1
Genes (91): SIX4 NCOR2 CAPG RHOC IL32 GSTP1 NCF4 NSMCE1 CD3E MPG P4HA2 KIR2DL4 LSP1 WDR83OS NME2 HOPX ADGRG3 SLC25A39 BCAS4 MYL9 NDUFA13 APOC2 CXXC5 IQSEC3 ACP5 CTSD TNFRSF18 UBASH3B ACTG1 CD247 SLC16A3 HCLS1 FCER1G CCND2 SELENOH S100A13 RAC2 PRELID1 MMP25 PRDX5 GPR34 SERF2 COX5A LGALS3 KLHL23 NCR2 LCK CKLF SEPTIN1 MAPK12 RGL4 SH3BP1 CD63 ITGAE FKBP1A CFL1 GP1BB ACTB MIF DCTPP1 TPI1 NDFIP2 ENTPD1 LAT2 CD81 MYL6 ISYNA1 CD7 TMIGD2 TMEM145 TMSB4X PHYKPL NDUFS8 CD151 GPR82 CSF1 CDH17 ITM2A CCL5 CD101 BEND4 GZMA ARPC1B COXFA4 MGLL H3-3A FES ARPC2 ITGA1 ACTR3 SIRPG

Column: cd-23-0857_table_s4_suppst4.xlsx-NK_F1-contaminant_2
Genes (76): DENND5B LHFPL4 HLA-DMA SNED1 BLNK HLA-DOB AFF3 TBC1D9 CD1D TLR10 CD74 LYL1 ARSJ ABCC8 NAPSA OPHN1 PRDM12 KYNU SH2B2 SLC15A2 APBB2 IFI30 ZNF860 TNFRSF13C HLA-DRA PKIG CD79A PLD4 MS4A1 LCN8 POU2AF1 RCVRN FCRLA ARHGAP24 SYT1 ZDHHC19 SCIMP ALOX5 LY86 FCER2 SPIB MEF2C SLCO5A1 HLA-DQB1 CD40 ZNF608 CR1 SSPN COBLL1 TNFRSF13B RUBCNL CLEC17A BTLA RHCE CD19 SHISA8 CCR2 ID3 AFF2 PNOC BANK1 DSC2 TLR9 NIBAN3 AIM2 CYBB SGCA FCRL2 NPIPB2 NRN1 LRRK1 KHDRBS2 VPREB3 MS4A7 BHLHE41 CD180

Column: cd-23-0857_table_s4_suppst4.xlsx-NK_F1-contaminant_3
Genes (71): RIMBP3 CXCL8 C10orf105 G0S2 PLEK S100A12 KCNJ2 CD14 PLCD4 KLF5 CREB5 CLDN4 CYP2A6 NTN1 CLEC12A GBP1 OSM CLEC7A CXCL1 SECTM1 MORC4 PIP4P2 TRIB1 LST1 DDX11 TGFBR3L MEFV NAMPT GAB2 VPS9D1 TRUB1 ZNF155 SLC25A13 DHX58 TRIQK SPI1 IL1B PHTF2 THBD PLA2G2C CLEC4E PROK2 CD70 HCAR2 TREML2 PCYOX1L AIF1 FCGR2A GPSM2 RAPGEFL1 SLC43A2 LILRB3 SAT1 DSC2 HCAR3 S100A9 SLC25A18 S100A8 PLAUR MNDA CSF3R ATP6V1E2 PTGS2 SFTPB LIMK2 FPR1 SOD2 UXS1 NBPF15 SPINT2 RUFY1

Column: cd-23-0857_table_s4_suppst4.xlsx-NK_F1-contaminant_4
Genes (75): THRA ZNF726 CPNE5 RNF111 DGKK ZCCHC14 CDKL1 ZNF319 VSTM4 RELL2 ARHGEF28 RPP14 TRADD AIG1 PODN TNFRSF17 PDIK1L NBPF3 MALSU1 TMEM222 FTL SERPINE1 ALCAM TAF9B UBALD1 SLC2A11 DERL3 TXNDC5 HYI RHOQ ARSA MEF2C SPINK2 ZNF627 SPINK1 LY6G5C PTCRA MACROD1 ATAT1 TNFRSF13B CRELD1 ZNF480 SIL1 CES1 INTS5 RUFY2 SSR4 POU2AF1 PLEKHM3 FUNDC1 PNOC HLA-DOB PALM2AKAP2 PEX12 JCHAIN BLTP3A ZCWPW1 SELENON ZFTRAF1 PIP5K1C SIAE CDIN1 NOPCHAP1 SLC38A12 EBF4 DUSP5 PTGDS CC2D1A ZNF625 KCTD3 ZNF684 POLR1G MBTPS2 NUDT11 DUSP22

Column: cd-23-0857_table_s4_suppst4.xlsx-NK_F1-pNK8_FU1_shared_HSP
Genes (98): BAG3 ZNF394 IL16 PPID CCT6A DNAJB1 CCT2 GFM2 TAGAP IER5 DEDD2 TRIM26 CCT4 CBR1 MRPL18 MAT2A PGK1 HSP90AA1 NGRN UBB HNRNPA2B1 DNAJB6 JMJD6 DNAJA4 HSPA6 HSPE1 NKRF PPP1R2 ZFAND2A AHSA1 STIP1 BTG1 HSPA1B CACYBP FBXL14 HSPA1A SUGT1 EIF5 TPT1 PPP1R15A TCP1 CHORDC1 SLC5A3 SLC38A2 FGFR1OP2 SERPINH1 CDKN2C HSPD1 DYNLL1 FKBP4 TENT5A NUFIP2 MAP1LC3B OASL CKS2 GPBP1 DNAJA1 MKNK2 JUN USPL1 H2AX ZC3HAV1 HSPA4 DOK2 HSPB1 DNAJB4 HSP90AB1 CLK1 BRD2 UBC HSPH1 DUSP1 H2AZ1 MORF4L2 NUDT9 SOD1 SLC39A6 ABHD3 DDX3X MOB3A ANKRD37 IFFO2 MRPS6 HSPA8 FTL TNFSF14 PPP1R10 LRIF1 IER5L SLC7A5 CCT5 NEU1 ST13 PTGES3 TAF7 NUDC SLC3A2 CGAS

Column: cd-23-0857_table_s4_suppst4.xlsx-NK_F1-contaminant_5
Genes (72): LRRFIP1 ITM2A CD6 CD5 CD52 TUBA4A S100A4 BCL11B S1PR1 EMP3 S100A11 PDGFB LMNA THEMIS CAMK2N1 TSC22D3 CD84 C12orf57 CD8B FLNA ATP1A1 CXCR4 KLF2 ORAI1 COL6A2 SYNM SH3BGRL3 PDCD1 PLK3 CD4 ZNF831 ZFP36L2 INPP4B SRRT SRSF7 CRIP1 GRAP2 NCOR2 EZR ANXA1 CRYBG1 SIT1 KLRG1 CD3E IL32 S100A6 CD3D RASGRP2 TOB1 TUBA1A SLAMF1 TUBB3 GZMH AHNAK S100A10 ICOS B2M GPR137B S1PR4 MYADM WNK1 USP36 CD28 LAT SPOCK2 PBXIP1 CLEC2D IL7R KLF3 CD8A CD3G GZMM

Column: cd-23-0857_table_s4_suppst4.xlsx-NK_F1-pNK10_FU1_unique
Genes (71): ZNF177 PMM2 NAALAD2 PHACTR1 SH3BGRL2 LMNA SSC4D NRN1L SH3BGR PCDH9 DLX5 KIT SPDYE16 TIGD6 MGST2 GRK3 LAMP3 UGT3A2 TAL1 MED12L TBKBP1 SERPING1 SEC61B ETV5 ACY3 NRSN2 TUSC1 DROSHA LACC1 NPR2 FOXA1 DPP10 CYGB AANAT PDE10A MMP2 SPINK2 CACNA1C NBPF1 PNMA2 FADS1 RUNX2 SMIM24 CDK20 NPTX2 C8G MRAS ATP1B2 SCN1B SCN9A SHD ST18 LRFN1 DPPA4 NUDT11 EMID1 LPAR1 TMEM86B PRCD SOX4 MAP7 BIVM NHSL1 GBP1 SV2C STAT2 STPG4 GNA15 GNB4 QPCT NFE2L3

Column: cd-23-0857_table_s4_suppst4.xlsx-NK_F1-pNK11_FU1_shared_activation_NFkB
Genes (95): VIM BIRC3 TNFRSF9 HAVCR2 ADGRE5 ICAM1 DUSP5 BTG2 PLAU SDCBP N4BP3 NINJ1 PIM3 C1QTNF1 N4BP2L1 CSRNP1 RELB PMAIP1 OTULIN NFKBID PIM1 NFKBIA LYST CD83 JUND TAMALIN CPD POLR1F SDC4 NFE2L2 PHLDA1 GADD45B ARHGEF2 MAP2K3 NFKBIB GNG2 ARID4B PTGER4 IL2RA KLF10 DUSP10 TIGIT MFSD2A KDM6B TRAF1 TANK APOBEC3G FEZ1 STX11 HLA-A NFKBIZ GPBP1 CXCR4 HSP90B1 SFPQ BCL2A1 TNFAIP3 NR4A3 KMT2E NFKB1 MAP3K8 IRF2BPL ISG20 BCL3 RBBP8 NOCT CD69 IER5 ARHGAP31 SQSTM1 DDX5 RAB8B IFFO2 BAZ1A NFKB2 BHLHE40 KLRD1 GBP2 TAGAP ARF4 TNIP1 REL BIRC2 ELL2 HIVEP2 SRGN RRAD IL21R ZC3H12A HSPA5 CRTAM SLA IL6ST POLR2K ZNF267

Column: cd-23-0857_table_s4_suppst4.xlsx-NK_F1-pNK12_FU1_shared_FU2_ISG
Genes (89): IFITM3 IFIT5 IL3RA CCL3L1 OAS2 OASL STAT2 LAP3 WARS1 PRF1 IFI6 IFIT1 XAF1 IFIT3 TRIM22 HAPLN3 PML STAT1 SAMD9L RCAN2 PLSCR1 IFIH1 DDX60L CCL3 ECE1 USP18 OAS1 TRIM21 TYMP MX2 RSAD2 IFITM1 XKR9 TRIM25 APOL4 TNFSF10 RIGI LGALS9 TAP1 EIF2AK2 SALL4 LAG3 HLA-B SP110 GBP4 MX1 HLA-A CD48 IFI44 TNNI2 GBP5 CD38 MTHFD2 GBP2 CCR1 PARP14 MUCL1 IRF9 UBE2L6 DNAAF8 ISG15 PCDHGA8 CYLD IRF7 GZMB LY6E DTX3L PARP12 IFIT2 CMPK2 SOD2 GCH1 HERC5 IFI44L RNF213 HELZ2 IFI16 OAS3 ISG20 BST2 EPSTI1 IFI35 SP100 IGFL2 ADAR HERC6 PSMB9 APOL6 GBP1

Column: cd-23-0857_table_s4_suppst4.xlsx-NK_F1-contaminant_6
Genes (67): ZNF677 STS TXNDC11 CTSF LGALS3BP MTIF3 SRR P4HB DHCR24 DHRS7B ARSK PTP4A3 SSX2IP SDSL CLPB NBPF14 SPTLC1 TMEM216 UBAP2 QPCT ZNF569 UPK3BL2 AIRIM ZNF562 MAP3K12 FANCC DLG5 ARHGEF26 SLC25A13 CNP ZNF816 ARSA P3H3 MRPS33 ALCAM RARS2 APOBEC3D TMCC3 SGSM1 SLC6A8 PCYOX1L MYO1D ZNF571 FBXW8 SSR4 TXNDC5 SHISA4 DERL3 SELENON ST6GALNAC4 EPS15L1 MAPK11 ADA2 S100B LIMK2 CD79A FAM170B PRR29 TMEM9 SDC1 ZDHHC2 RBFA DPEP1 TAF6L FCRL5 THAP7 P2RX1

Column: cd-23-0857_table_s4_suppst4.xlsx-NK_F1-pNK14_FU1_shared_translation
Genes (97): RPL10 RPS14 RPS5 RPL12 RPS4X RPL13A RPS27A RPL10A SNRPD2 RPS23 RPS2 RPS19 RPS13 RPL36 RPL30 RPS27 RPLP2 RPL17 RPL3 RPL24 EEF1B2 RPL26 RPL37 RPL39 RPL32 RPL4 RPSA RPL7 RPS17 RPL27A COX4I1 RPL38 RPL37A RPL7A RPL29 RPS4Y1 RPL5 NME2 RPL35A RPS18 SLC25A6 NOP53 UQCRB EIF3F RPS24 RPLP1 RPL9 RPS15 RPS25 RPS21 RPL18A RPS6 RPS15A RPS16 NACA RPS28 RPL34 RPS11 RPL22 FAU RPL41 RPL13 COX7C EEF1A1 RACK1 PTPRCAP RPL28 RPL11 RPS7 RPS3 RPL14 UBA52 RPS3A RPL31 RPL36A TOMM7 EEF1G RPL23 RPLP0 RPL21 RPS29 RPL19 RPS9 RPL35 BTF3 RPL27 RPL6 TPT1 RPS12 RPL23A PFDN5 RPL15 EEF1D RPL18 RPL8 RPS8 RPS26

Column: cd-23-0857_table_s4_suppst4.xlsx-NK_F1-pNK15_FU1_shared
Genes (79): CDCA2 NHSL2 FOXM1 NPIPB6 XRCC2 UBE2C KLF4 H1-5 CCDC81 ZWINT HMGB1 KIAA0825 KIF18B WDR62 CENPE HASPIN FANCI MKI67 ANLN PNMA8C NUSAP1 H2AC14 TOP2A APOBEC3H CRIP1 ENKD1 H2BC26 BMAL2 CREB3L3 FAM184B GPSM2 BRIP1 H2AC11 CCNB1 RACGAP1 NCAPG2 KIF24 MAGIX KIF15 H2AC4 NONO DNHD1 MYH9 HMMR NUF2 CEP55 H3C4 SGO2 POPDC2 ECT2 NDC80 CDC20 PLK4 PIGK H2AC12 MND1 CDCA3 KIF2C SPC25 CKS1B RABL2A ASF1B TRIP13 MXD3 H3C12 IDH2 TUBB CENPM POLQ CCNA2 TRAIP PTGFRN DEPDC1B SPACA9 MUC16 CDCA8 CDKN3 HMGB2 RTEL1

Column: cd-23-0857_table_s4_suppst4.xlsx-NK_F1-contaminant_7
Genes (89): NEDD9 CLDN7 PDLIM7 ALKBH7 KRT81 SEC31B ARK2N ACTMAP ZNF546 GEM POLD2 DNAH2 BMP8B TP53I3 ZC2HC1C ETV2 ZNF132 LTV1 PNPLA4 TMEM33 ACP5 PLCD3 ZNF331 PTPN11 CDCA7L AHCYL1 GNL3 RNF139 EIF2B5 CPSF1 IRF8 NR4A2 NDFIP2 TMEM200A R3HDM4 ZNF585B MYL9 KIF7 LIMA1 JAG1 TRAF4 CDH24 NR4A1 NR4A3 APEX2 CCNJ SPNS3 XCL2 EGFL8 IZUMO4 EPAS1 TRAF3IP2 G3BP2 CENPK CBY1 PRADC1 CRTAM FCRL4 OPLAH FOSL2 SLCO4A1 AFDN TIE1 NLRP2 C21orf91 EPCAM AREG AP1M2 FBXO2 SSH3 RANBP2 KBTBD7 SRC TCFL5 PMS2 COL23A1 CARMIL1 STIL GCKR ZNF500 FNDC4 KRABD2 ZFP30 PUS1 SPINT1 ANGPTL6 NFIL3 TNS2 SPINT2

Column: cd-23-0857_table_s4_suppst4.xlsx-NK_F1-pNK17_FU1_unique
Genes (77): CSF2 ARHGAP20 PLA2G2A FST TCF7 HOXA7 XCL1 VDR IFITM3 SLC8A3 AGPAT5 SELL BACH2 MYC CRTAM P2RY14 CCR7 TNFSF10 BGLAP IGFBP4 EEPD1 TIAM1 VWA2 GPR183 SLC7A6 RAMP1 NLN EBI3 PDE7B TCP10L ENHO GAB1 CTSA CTHRC1 NME1 ENPP1 IFITM2 PLPP1 CYSLTR1 SYN3 SSBP2 KLRC1 CFAP73 CRELD2 BMP2 PRPF6 CD44 IQUB IL36G TNFSF11 ID3 GIPC3 C19orf38 PLA2G1B COXFA4L3 CTSW TNFSF4 GNA15 SPTSSB ZNF629 MITF CD83 GRAMD1B FXYD5 ITGAX CCL1 XCL2 AHI1 GNLY SLC12A8 PLK2 MYO7A RAB38 MPZL2 GZMB GNG4 SCT

Column: cd-23-0857_table_s4_suppst4.xlsx-NK_F1-pNK18_FU1_shared
Genes (91): AKR1B1 SLC16A14 CALR SNRPD1 KIF11 CENPW TPI1 ATP5MC2 ANP32B AURKB CENPU TROAP H3C3 RPLP0 COX8A PRR11 STMN1 HLA-DPA1 TRIP13 TMEM201 E2F3 DDX19B CORO1A CCNA2 RBM3 CDCA7 DUT CCNB2 MELTF TPM3 PNLDC1 HMGN2 KIF14 TNFRSF8 HROB EZH2 HMGN1 CFL1 BRCA2 RAD51AP1 SPC24 KIF22 NEIL3 NCAPH CDT1 CDCA5 ESPL1 DTL MDH2 BIRC5 ORC6 OAZ3 RAD51 SRSF3 UBE2L3 OCA2 FABP5 RANBP1 H2AZ1 TLN2 TTK CENPM HLA-DMA H2AZ2 TUBA1B NME1 NR1I2 CHCHD2 FEN1 CLCN5 RFC2 C6orf52 MCM5 RAN IMPG2 MT1H GMPR LSM4 FSBP EBP SPA17 RDM1 HNRNPD SRP9 IRAK1BP1 ENO1 OOEP CDCA3 DAZAP1 SGO1 PCLAF

Column: cd-23-0857_table_s4_suppst4.xlsx-NK_F1-pNK19_FU1_shared
Genes (93): PPP1R9A ITGAE MGAT5 ENTPD1 PRMT9 NUP98 METRNL LIMS1 ITGA4 DOCK5 PDCD4 EZR JMY SKI PPP1CB RGS1 TSPYL2 PFKFB3 ATP1B3 ADAMTS17 BTG1 AUTS2 AKAP5 CAMK4 KIR2DL4 ZBTB1 P2RY10 PDE3B FBXO34 RAB11FIP1 PLK2 CEMIP2 YPEL5 NR4A3 IRS2 RANBP2 RCAN3 GPR55 PTPN22 GPR65 NAP1L4 SYTL3 PLCG2 ZFP36L2 B3GNT7 TTN PKIB SPTAN1 PIK3R1 POLR2A KCTD15 PPP1R16B ARHGAP9 TNFAIP3 ZFP36 IRF4 LDLRAD4 STAT3 LEPROTL1 VPS37B SCX NR3C1 PDE7A SLA2 PITPNC1 ATP8A1 AKAP13 GRAMD2B CREM PDE4A LAYN SLFN13 GSPT1 FAM177A1 ADGRG6 DLL1 S1PR3 PRKAR2B PDE4B FOSL2 NR4A2 CNOT6L ZNF331 KRT86 CXCL16 G3BP2 RALGAPA1 ZMIZ1 PABPC1 LPIN1 FYN TENT5C PLEKHA2

Column: cd-23-0857_table_s4_suppst4.xlsx-NK_F1-pNK20_FU1_shared_cytotoxicity
Genes (100): KIR2DL1 AKR1C3 CTBP2 S100A4 DENND3 LFNG EFHD2 LAIR2 PDGFRB GTF3C1 TLE1 ASCL2 KLRF1 CD247 IGF2R RAMP1 FLNA ICAM2 AKNA CST7 FGFBP2 HSH2D ST3GAL4 MTSS1 KIR3DL1 CTSC TBX21 CEMIP2 GK5 NCR3 RASSF4 SYNE1 PRF1 CALR CD300A ABHD17A CX3CR1 CEBPB ITGAM PXN ANKRD9 PRSS23 UBE2F PDIA3 MLC1 TGFBR3 S1PR5 PTGDS SLC15A4 CALM1 SPON2 GNAL SUN2 TYROBP TPM4 PLAC8 CHST2 SPN CTSW BPGM MYOM2 DSTN SELPLG DDIT4 APMAP NKG7 ANXA6 IGFBP7 CCND3 ADRB2 HIPK2 SORL1 LYN TTC38 TNFRSF1B S100A6 ARL4C RRBP1 FCGR3A GNPTAB ADGRG1 ENC1 LLGL2 LAIR1 GZMM METRNL RASA3 EMP3 CYBA LPCAT1 FCRL6 NFE2L2 GNG2 CD53 GZMH ITGB2 CARD11 STK10 MYL12A RAP1GAP2

Column: cd-23-0857_table_s4_suppst4.xlsx-NK_F1-pNK21_FU1_shared
Genes (94): E2F1 ATAD2 PCLAF CDK1 CCNE2 NCAPG MCM6 DNMT1 SAC3D1 NEIL3 RAD23A HMGN2 RPL39L NUSAP1 CENPP MELK MCM4 GGH MCM7 CENPW LIG1 DTL DEK HIRIP3 MCM10 DUT HNRNPF HMGB1 GINS2 TK1 RRM1 H3C8 SLBP SHCBP1 RRM2 CENPM LMNB2 FEN1 CBX5 HELLS ZNF367 SPC25 TUBB H2AZ1 CENPU TMEM106C MCM3 KIF24 KIFC1 RAD51 DLGAP5 STMN1 CDC25A FANCI MCM5 NCAPH2 DTYMK DYNC2I2 MAD2L1 CDT1 ASF1B POC1A CDCA7 MCM2 CLSPN CARHSP1 RECQL4 TCF19 NRGN ZWINT MYBL2 PTMA E2F2 SMC2 CKAP2L AURKB RPA3 PPDPF SIVA1 KANK2 CDC45 H3C7 DHFR TYMS UHRF1 CDC6 SCML2 PCNA H3C11 CENPX RAD51AP1 NUP210 TIMELESS RANBP1

Column: cd-23-0857_table_s4_suppst4.xlsx-NK_F1-pNK22_FU1_shared_MHCII
Genes (90): LIME1 CASP4 GPR171 HIGD2A LIMD2 RASL12 CXCR3 HBA2 PSMB9 HLA-DRB5 CLIC1 HLA-A HBA1 GIMAP5 HLA-DQB1 EVI2B RPL28 LGR5 DUSP4 COTL1 HLA-DQA2 CD52 RPS15A MAP2K2 ARPC3 GZMH ALOX5AP RGS10 CCL5 ATP5MC2 APOBEC3C KCNJ15 CORO1A LDHB PTMS ZNF683 HLA-DRA LGALS1 FYB1 ACTG1 SLC27A2 CD44 GIMAP4 BTF3 EIF3H NKG7 SERPINB1 GNLY GRAMD1B CBLB OASL HLA-DRB1 LAG3 GZMB TYMP PLAAT4 ATP5MG EVL LCK ALAS2 PYCARD ATP2B4 CTLA4 GBP5 SH3BGRL3 ANXA5 HLA-DQA1 TIMD4 PSME1 MT1F SLC26A8 ZNRF1 PITPNM3 ADAM19 GMFG WAS HLA-DMA UCP2 CD2 EIF3F HLA-DPA1 CD74 HLA-DPB1 HBB GIMAP7 GAPDH APOBEC3G APOBEC3H ITGAD ZYX

Column: cd-23-0857_table_s4_suppst4.xlsx-NK_F1-pNK23_FU1_shared
Genes (80): NBPF14 LY6E H4C3 PNMT DEPDC1 RACGAP1 CAP1 BUB1 RCCD1 ZBTB3 SKA3 CENPE H1-4 CEP55 SPAG5 ENO3 ACTB MAD2L1 CENPF KIFC1 SSBP4 GAS2 CDC25B H2AC13 MTFR2 S100A11 SPATA7 LGALS1 RUMY2 RPL22L1 VSIR ZNF85 CCNB2 TEAD1 RUVBL2 EME1 KIF4A NUF2 ASPM C2CD4A BIRC5 TICRR NEK2 B3GALT2 PFN1 PFKP ZNF695 GPN3 GOLGA6L10 PIMREG FSD1L TMPO TTC16 TOP2A ACTG1 H2AC17 TUBA1B CENPA DEPDC1B ZNF492 H4C4 OIP5 NHERF1 ANXA2 ORM2 SKA1 CKS1B ANLN IFI30 ZNF517 PLK4 H2AC12 H3C14 KIF11 SMIM11 KLF3 ORAI1 KRT7 NUMBL NDUFB9

Column: cd-23-0857_table_s4_suppst4.xlsx-NK_F1-contaminant_8
Genes (78): KLRF2 PKD2L2 AP5B1 GPA33 ZBTB34 LDB2 PPARGC1B HMOX1 TEDC2 ALDOA NANP TPI1 PHOSPHO2 WNT5B RAB13 ZNF774 CDH17 CCNG2 DPCD FAM171A1 ATP2A1 ADGRL3 GAPDH ABCA1 RHBDF1 HSFX2 PHLDA2 ACVR2A ZNF433 ZKSCAN7 SPTBN4 CXCL14 AGMAT DBN1 AFAP1L2 TXNIP NLRC3 HOPX CLCN4 CTIF FUCA1 ENO1 VSIG10L S100A13 URB1 RAB20 CFAP119 SLC4A11 CCNJL PITPNM2 AK4 UAP1 ADAMTS14 KREMEN2 MIPOL1 TRAF5 CCND2 ENTPD1 THNSL1 PWWP2A DNMBP GZMA CELF3 PHYHIP ZNF169 FOXF2 ANKRD24 SMIM24 IFT140 LAMB2 GNLY DAB2IP GPAT3 ZNF813 FAM90A1 PKM DYNLRB2 GPI

Column: cd-23-0857_table_s4_suppst4.xlsx-NK_F2-contaminant
Genes (80): CALD1 HTRA3 LAMB1 HSPG2 MCTP1 GALNT18 LTBP2 TAF4B KANK3 BEND7 AXDND1 A2M FNDC11 CCDC27 COL6A1 WDFY3 SH3TC1 ADAMTS7 PTPN21 RASAL2 TUBB4A SHANK3 NAV1 LIAT1 IL20RB HOXD1 RHOJ LAMA5 COL18A1 MFAP4 FGD4 FBLIM1 UNC5CL TCIM PDE2A GRB10 TNS1 GASK1B CAVIN3 RASGRP3 VWA1 ST6GALNAC3 RAPGEF3 SNCB COL4A2 TIMP3 ARHGEF15 CPLX1 FMNL2 PRRG2 ACVRL1 NES DNAAF11 CCDC148 SOX7 DLL4 COL4A1 RAI14 CDC42EP1 GAS6 TANC1 KIF19 SNCA ADCY4 MYL9 LAMB2 CALCRL PXDN CXCL12 SASH1 FERMT2 SLC18B1 PCDH12 EGFL7 IQCJ-SCHIP1 ARHGAP29 MTSS2 SOX17 MGP COL15A1

Column: cd-23-0857_table_s4_suppst4.xlsx-NK_F2-pNK2_FU2_shared
Genes (96): PDE7A IFNGR1 ZFP36L2 PDE4D BTG1 RANBP2 JMJD6 NUP98 DUSP2 BZW1 FTH1 LITAF CXCR4 PFKFB3 DNAJB6 PPP1R16B JOSD1 AOAH UBE2B B4GALT1 GABARAPL1 CDK17 PMEPA1 CD55 NFE2L2 RALGAPA1 RCOR1 NDUFS5 KDM6B IFRD1 STAT4 AUTS2 FOSL2 ZNF331 DDX24 AKNA SKIL SARAF SRSF2 CEMIP2 TGFB1 ZBTB1 LEPROTL1 ZFP36 BCL6 PDE4A SRSF3 NR4A2 PDCD4 DDIT4 POLR2A FBXO34 VPS37B MAT2A TIPARP FAM177A1 IRF1 CCND2 SRSF7 SFPQ TUBA4A FYN CDKN1B ZDBF2 PRKX LDHA RNF125 B3GNT7 YPEL5 PLEKHA2 RBM38 EZR ATP1B3 ELL2 CHD1 TNFAIP3 SELENOK NUCLEOLIN NSMCE3 SYAP1 CREM JUND SLC7A5 SYTL3 NR4A3 PDE4B USP36 DDX5 SATB1 EML4 PIK3R1 DDX6 TENT5C PABPC1 METRNL SLA2

Column: cd-23-0857_table_s4_suppst4.xlsx-NK_F2-pNK3_FU2_unique
Genes (64): CFAP119 PKIG FABP3 EVC2 ROR2 CCL3L1 IFNG SRGAP2B ELOVL4 NFAT5 FERRY3 MB21D2 EPOP USP40 CFD ACOXL RNF122 CCL4L2 CFLAR EOMES TRIB1 FZD3 MELK BCAT1 IL23R SEMA7A RPS10 MT1E GAB2 COL5A3 MT2A HILPDA RNF19A ADGRB2 MAP3K4 ARG2 EGLN3 P2RX5 SOX5 KICS2 SRGAP2 TUBG1 SLC41A2 AQP3 EGR2 EML5 CCL4 BTN2A2 AK4 PHLDA1 KCNJ14 GPHRB STXBP1 CTSB NOL3 CD40LG CKB CCL3 PFKFB3 ATP8B1 C2CD4B BNIP3 TNF EGR1

Column: cd-23-0857_table_s4_suppst4.xlsx-NK_F2-pNK4_FU2_shared
Genes (94): HMGB1 H2AC8 MACROH2A1 H2AZ2 CDT1 CARHSP1 HMGB2 DNMT1 NUSAP1 SKA1 CENPM C1QL1 RDM1 ZWINT SLC8A2 CBR3 FANCI SMC4 PIMREG NTN3 PCLAF CALM2 SPC25 PLP2 KIF23 MYBL2 TYMS PRSS38 DDX39A UHRF1 GNRH2 MCM2 FEN1 PBK GTSE1 DUT TICRR SPC24 DTL UBE2C H2AZ1 COX8A SHCBP1 HMGN2 CDCA5 MAD2L1 CENPU ESCO2 H4C3 CKS1B CENPF MCM10 DLGAP5 MCM7 PLK4 RRM2 KIF18B NUCB2 C20orf96 FGF2 STMN1 ANLN DYNC2I2 MKI67 NUDT1 UBE2T ARHGEF39 GGH KNL1 PTMA TUBA1B TMEM106C GMNN BRCA2 CENPW SAC3D1 KIAA0319 RAD51 LIG1 APOBEC3B SLBP TUBB PCNA H3C2 CRIP1 SIVA1 PRC1 TTK RANBP1 PKMYT1 DEK ORC6 CDK1 TK1

Column: cd-23-0857_table_s4_suppst4.xlsx-NK_F2-pNK5_FU2_unique
Genes (80): TDRKH CC2D2A LRATD1 STAP2 GDF15 IGF2 KIT CNN3 DAPL1 ITGAE RAB15 IL23R WNT6 RORC THG1L RBP1 PIP5K1B HPDL XKR9 PNMA8C BRSK1 NREP ARHGAP6 NHERF2 DHDH C1orf116 ANAPC10 KCTD11 SOST UGT3A2 SORCS1 MATN2 GP1BB FBXW4 BUB1 MAGEA12 GZMA ABCD1 TOX IQANK1 TEX22 RIMKLA SLC16A4 SLC25A37 MUCL1 C20orf204 ABO CRACDL H1-0 EBLN2 CARD10 SERPINE2 RAB9B CST1 PRR9 LAPTM4B NDFIP2 BMP7 ARSJ THAP8 PFN2 APCDD1 SPRY1 ANO7 KCTD18 PFKFB4 POGLUT2 COL9A3 EPCAM SFN TNS3 TET1 TMEM88 H3C12 EDN3 ZNF880 FCRL4 MDFI MERTK ZBTB12

Column: cd-23-0857_table_s4_suppst4.xlsx-NK_F2-pNK6_FU2_unique
Genes (83): FAM241B ACTN1 APOL4 VWA5A HMGN5 SNX21 FCRL4 KCNJ3 AFF3 LTB TNFSF13B C1QTNF1 B3GALT5 CRACDL AGAP9 CXCR5 GOLGA8R TNFRSF25 CTSH COL5A1 TP73 SLC35F6 TMEM231 ELAPOR1 MAN1C1 GOLGA8M IL4I1 KRT25 RORC SIRPB1 NPFFR2 LIF TOX2 ENPEP CCL20 COL9A2 MCF2L2 PRKACA NSMCE1 LST1 RNF32 ZNF300 CA12 MGAT3 RGS16 PFAS PTGER3 IL23R ENPP1 NCR2 MRTFB POLR1G STAC CYFIP1 FAM171A1 TGM2 CD300LF RDH5 MTCL1 CEACAM1 RAD54B PHEX SLC46A1 ADAM12 MAP7D3 LTBR ANKS6 CMTM1 ETNK2 LTC4S HLF SEMA5A PLCB3 ISM1 NTRK2 RASEF C18orf54 TRIM54 MAP7 NR1D1 PRR11 PARD3 ZNF485

Column: cd-23-0857_table_s4_suppst4.xlsx-NK_F2-pNK7_FU2_unique
Genes (78): ACTRT3 MBD2 HK2 AIP TP73 GAB1 TNFSF4 NDUFV2 RIMKLA SPATA6L SET TBCA ZNF625 ARL3 PRDX1 IL2RA MYH10 CAMSAP2 CDCA7 ZNG1F MYO18B PRDX3 DPP4 C17orf58 TRMT1 FABP5 ANP32A UHRF1 BUB1B SLC41A2 GAPDH MTRR MCM4 SFXN2 AFAP1L2 NPM1 RANBP1 NME1 EEF2 MRPL28 HRH2 TONSL ZC2HC1C CPA6 PKM CBX2 TIMELESS RPLP0 FOXC1 LRTM3 CDK6 SHMT2 ADAM19 BCAT1 CCDC6 RSKR ACAD10 NASP PHLDA1 ZC3HAV1L SNX10 POLD3 TXN ANP32B ZC3H12C MRPS23 CHEK1 SNRPA ITPRIPL2 HNRNPR CBX5 NOL3 MRPS27 ZBED2 ZNF695 P2RY1 UGGT2 PARK7

Column: cd-23-0857_table_s4_suppst4.xlsx-NK_F2-contaminant_1
Genes (98): CDH17 TNFRSF18 RHOC CD7 APOC2 ACP5 GPR34 LAYN SCX SEPTIN1 NAP1L4 KLRF2 LIMS1 IKZF3 ENTPD1 ISYNA1 FCER1G TMIGD2 NME2 COTL1 CD3E MPG CLNK S100A13 SH2D1B IRF4 LSP1 ITGAE ARHGAP9 SSBP4 MIF KLHL23 NCR2 CXXC5 GZMK PRDX5 PFN1 PRKAR2B ARPC1B ARHGDIB PABPC1 UBASH3B CD247 CD63 ADAMTS17 TMSB4X IL32 EVL KRT81 COL23A1 AKAP5 ECH1 CKLF ZBTB16 CAMK4 CD160 B3GNT7 PLPP1 ITM2A GRAMD2B ALOX5AP CCL5 RPLP1 GSTP1 RAB3GAP1 GEM KRT86 CAPG HMGN1 RAC2 CSF1 MYO1E RCAN3 IL2RB S1PR3 TBXT KIR2DL4 CORO1A MAPK12 SLC16A3 PHYKPL FES HOPX ADGRG3 G3BP2 TYROBP BCAS4 LRRC25 ASB2 RGL4 GZMA ACTB LAT2 NCOR2 ATP8B4 ACTG1 CFL1 LDLRAD4

Column: cd-23-0857_table_s4_suppst4.xlsx-NK_F2-pNK9_FU2_shared_translation
Genes (94): RPL29 RPS9 RPS27 RPL11 RPL23A RPL7A RPL9 COMMD6 RPL18A RPLP2 RPS4Y1 SLC25A6 EEF1B2 RPL30 RPS3A RPL27A ATP5F1E C12orf57 RPL14 RPL41 RPL24 RPS15A RPL13A RPL18 RPS12 PTPRCAP RPL36 UQCRB TOMM7 FAU CD19 PFDN5 RPS5 RPL37A EEF1G RACK1 RPS19 RPL13 RPS16 EEF1D RPS21 RPS15 RPL21 RPL32 RPS24 RPL10 UBA52 RPS26 RPL8 SNRPD2 RPS11 ZNF683 RPL34 RPS27A RPLP0 RPL19 RPL35A RPS23 RPS4X EEF1A1 RPL10A RPLP1 RPL26 RPL3 RPS18 RPL37 RPS28 RPS14 RPSA RPL28 RPS13 RPL17 RPS25 RPL39 NACA RPS2 RPL22 NOP53 RPL15 RPS3 RPL27 COX4I1 RPL36A RPL12 RPS29 RPL31 RPL6 RPL38 RPS6 RPL23 RPS8 RPL35 RPS7 RPL5

Column: cd-23-0857_table_s4_suppst4.xlsx-NK_F2-pNK10_FU2_unique
Genes (78): CYP26A1 CAPG PLEKHA7 CD79A PIK3R6 FCER1G PSD DPH6 RNPEP GNLY TONSL BMAL2 CTNNAL1 CDC20B IDH2 SLC15A2 KIR2DL1 PRSS57 HMGB3 PTGER1 COL15A1 GSTM2 ACY3 CD300C KCTD10 B3GNT4 FUCA1 GZMK COX6A2 MYO1E GSTP1 ABRAXAS1 PRSS3 RFK RMI2 RAB38 CD59 GATA3 PTPN14 KIR2DL3 DNAH14 SEMA6A SAXO4 PRDX5 B4GALNT1 GAPDHS RHOB HVCN1 EOMES TALDO1 GZMA CSF1 TEX29 PGA5 TYROBP GPR88 FADS2 SLC44A1 TNFRSF11B GATA2 MBOAT7 WARS1 MZB1 ASMT FSTL3 GCNT1 EGLN3 KIR3DL3 COTL1 IL2RB CTSW EPAS1 PTGIS CELF6 STOX2 ITGAD TBXT CABP7

Column: cd-23-0857_table_s4_suppst4.xlsx-NK_F2-contaminant_2
Genes (86): PRKD3 TTC12 TIMP1 CTSW AGPAT5 ATP2B2 SERAC1 COXFA4L3 VARS1 NAA35 C1orf162 PROX2 RARRES1 DNAH14 ZNF667 TNFSF10 CACFD1 PHTF2 ING5 CTDSPL VIM PCBP3 PDP1 PDE12 SLC33A2 KLRF2 XRCC4 RAMP1 LTB PDHA1 CRTAM LRRC20 DNA2 RPS10 RASGEF1B HCAR1 JRK BRMS1 WDR72 P2RY1 FOSB ZNF841 SPIN3 POFUT3 CARD19 MB RHBDF1 PDLIM4 QPCT VCAM1 URB2 HYAL3 SPIRE1 VCAN SPINK2 HLA-DRA ZNF155 FXYD2 RNF26 SMIM3 CYB5D1 NAF1 TNFSF11 SLAMF8 PHACTR1 MS4A1 HPX INSIG1 IFT46 FGD4 PPP1R16A TMEM191B MMP25 PTCD2 HLA-DRB1 SEMA3A C12orf60 CCL1 LYNX1 ZSCAN9 TMPRSS11E RAB25 NPIPB15 FOSL1 CSAD SH2B2

Column: cd-23-0857_table_s4_suppst4.xlsx-NK_F2-pNK12_FU2_shared_activation_NFkB
Genes (86): REL WNT1 GADD45B KDM6B ESPL1 NFKBIA FASLG RRAD MFSD2A GZMB HIVEP2 ARHGEF2 NFKBID JUND RHOG SEC61B BACH2 TNFSF14 TNFRSF9 IRF2BPL TNFRSF18 TINCR BHLHE40 GNG4 XCL1 PRRG4 EIF5A CD72 GRM2 NFKB1 PHLDB1 IER3 GADD45G CSF2 SQSTM1 ISG20 PSME2 TNFSF10 ARL5B POLR2K NCS1 SDC4 BIRC3 IFITM3 PHLDA1 GPR183 ARHGAP31 ZC3H12A NFKBIZ CD83 EGR2 TAGAP EIF4A1 STX11 PIM3 POLR1F MAP2K3 SRGN NFKB2 ECE1 TRAF1 SLCO5A1 STAT5A MYC ADGRE5 RGS16 PPIF CRTAM IL13 ICAM1 PPL TAMALIN COXFA4L3 ENTPD2 RELB XCL2 RRS1 PIM1 MMP9 WNK3 BCL2A1 ENO1 IRF8 SAPCD2 NME1 NINJ1

Column: cd-23-0857_table_s4_suppst4.xlsx-NK_F2-pNK13_FU2_shared_cytotoxicity
Genes (96): ADRB2 ACTB KIR3DL2 CHST2 WDR1 CST7 CFL1 IFI30 PMFBP1 SPON2 SH3BGRL3 MYOM2 CX3CR1 DSTN HIPK2 LAIR2 NCR3 DDIT4 HLA-B ARL4C DHRS7 RAP1GAP2 PLAC8 FCGR3A GZMB CYBA MTSS1 EMP3 ASCL2 IGFBP7 XBP1 NKG7 FLNA FCRL6 BPGM ABHD17A GNG2 TTC38 CCND3 PRSS23 S100A11 CDK2AP2 ITGB7 TMEM31 ITGAM PFN1 RAC2 S100A4 CERCAM ITGB2 SLC15A4 MLC1 SLCO4C1 RASSF4 PTGDS HLA-C C12orf75 MYL12A PPM1L IL3RA KLF2 SYTL1 IGF2R SYNGR1 PRF1 RAP1B NUMBL EFHD2 S100A6 ABI3 OSBPL5 CD247 FGFBP2 ARPC2 GK5 LAIR1 CTSW PLEK B2M LYN ADGRG1 AKR1C3 ANXA2 PXN TLE5 RAMP1 GTF3C1 TBX21 NDUFB2 DBI S1PR5 GZMH CD99 CALM1 CTBP2 LGALS1

Column: cd-23-0857_table_s4_suppst4.xlsx-NK_F2-pNK14_FU2_unique
Genes (85): ICA1 SLC16A10 IKZF4 FOXP1 GIMAP6 AZU1 DPY19L2 IL1R2 SHMT2 CDHR5 RASL10A USP10 CFLAR CD28 NCK2 CTLA4 CASS4 GK IL1RN IL1R1 TP53I3 FNBP1L FAM186B SGPP2 IL2RA CCL22 ECEL1 NUTM2E ELMOD3 BATF TFRC NFE2L3 LEF1 TSHZ2 GZMB CRELD2 IL36R CDC42EP3 F5 PTP4A3 CCP110 GAS2L1 SETD7 TRIP6 CHN1 METTL8 ITSN1 CCR6 SPACA9 PKIG SDC4 MAL SMAD1 TNFRSF4 HEATR5A MAST4 IKZF1 SLC3A2 HIVEP2 COXFA4L3 LGALSL RGS9 SLX9 CNKSR1 FOXP3 HBEGF TBC1D4 RNF43 ZC2HC1A ZC3H12D TGM5 FABP3 POU2F2 PLXDC2 PPIB VSIG10L ZFR2 BORA HAPLN3 ARMC9 C2CD4A VDR CD82 PRAG1 MCEMP1

Column: cd-23-0857_table_s4_suppst4.xlsx-NK_F2-pNK15_FU2_shared_FU1_ISG
Genes (75): IRF7 LRRC42 EPSTI1 SFR1 QNG1 SMCHD1 ERICH3 PLAAT2 VXN TCTN2 CENPU FIGNL2 CADM1 C16orf95 AGO3 RECQL4 PRF1 MX1 PLSCR1 SLC30A6 RSAD2 RNF213 USP30 HERC5 GMPR POLE2 USP18 ENDOD1 ISG15 LY6E CSTF2T SMC1B IFIT3 SFTPB GNPTAB CD38 MX2 IFI6 IFI44L ZNF407 MASTL OAS1 DNAH10 MATCAP1 BMP1 PEX14 TAS2R14 STRIP2 TAL1 ISG20 ADAM19 EIF2AK2 SPAG6 WDHD1 E2F2 UCK1 IFIT1 IKZF2 FCF1 MCM2 RUNDC3A STOM CDH24 LAP3 CFH LRP8 IFIH1 ZDHHC13 MTFR2 FANCI IFI44 GZMB RCAN2 ERO1A KRABD3

Column: cd-23-0857_table_s4_suppst4.xlsx-NK_F2-pNK16_FU2_shared_HSP
Genes (96): SERPINH1 UBC CITED2 XCL2 SERPINE1 CBX4 TNFSF9 DNAAF2 DUSP1 DDX3X DYNLL1 IER5 TCP1 PPP1R15A CHMP1B LRIF1 H2AZ1 ANXA1 UBE2S ARL4D DNAJB1 SLC38A2 TAF7 IER2 TUBA1A NKRF BAG3 EGR3 HSP90AA1 UBB DEDD2 DNAJB6 FOS FOSB MCL1 CCL4L2 PNRC1 USPL1 CDKN1A HSPD1 DNAJA1 IFNG TUBB4B CD69 EGR1 PNP ATF3 GADD45B H2AX ZFAND2A ZC3HAV1 HSPA8 JUN SPRY2 JUNB FAM53C ANKRD28 NR4A2 NEU1 CACYBP ARL5B CSRNP1 CCL4 CHORDC1 HSPA1A HSPA6 RASGEF1B BCO2 CLK1 HSPB1 HSPE1 ID1 KLF6 ZFP36L1 TSC22D2 HSPH1 NFKBID DDX5 TIPARP TENT5A NR4A1 GLA RSRP1 DNAJA4 HSP90AB1 ANKRD37 ZNF165 HSPA1B MRPL18 EIF5 KLF9 NR4A3 TSC22D3 TAGAP SERTAD1 MYADM

Column: cd-23-0857_table_s4_suppst4.xlsx-NK_F2-pNK17_FU2_shared
Genes (94): B9D1 H3C4 FNTB UBE2C BIRC5 H2AC12 WDR62 KIF18B TUBG1 MYO10 CDK1 ACTG1 KIF11 PRSS57 ITGAD SGO1 H2AC21 ARHGAP11A RAC3 ITGB3BP H1-4 BUB1B H3C2 CKAP2L AURKB CDC20 H4C3 TRAIP BANK1 SKA1 APOOL TTK CNTROB STAC3 BUB1 SPAG5 APOBEC3B H2AC16 IL10 CETN2 ASCC1 KYNU PLK1 RAB23 H2BC3 ZNF69 CCNB2 CENPF PXMP4 SPC25 ARHGAP19 NAGA ZNF846 OIP5 CDKN3 CDCA3 TOP2A MAD2L1 GSTM4 TPX2 TROAP PTTG1 NCAPG ESCO2 H3C12 SNX7 GCSAM NEK2 RAD51AP1 BCL2L12 CDCA8 HJURP H2BC26 SLC39A4 KIF2C TUBA1C H2BC14 H4C6 TSPAN8 RUMY2 PEBP4 HMMR ASPM PSRC1 H2AC11 HMGN2 CENPW H3C3 KIF20B H3C10 CENPI CKS1B CCDC102B HMGB2

Column: cd-23-0857_table_s4_suppst4.xlsx-NK_F2-pNK18_FU2_shared
Genes (73): KIF2C H3C7 CENPP ATAD2 CCNE2 SPINT1 NEIL3 ARHGAP33 TYMS MYH14 KIF4A SPINK1 PHGR1 WDR76 LKAAEAR1 ZGRF1 MAP3K20 MISP RFX2 ZNF726 SKP2 NMNAT3 H2AC16 CENPU MYBL2 AQP11 PRTFDC1 WDR62 CDC25A TMEM54 MAD2L1 CSE1L AGBL2 HJURP ICOS SYCE2 CBX2 LCTL CDK1 FGFR3 PRC1 TK1 TTLL7 SGSM1 RAD54L H2AC14 DYNC2I2 TCEAL9 CENPA TMPO CCNA2 CLSPN BSPRY S100P RAB13 TCF19 NIBAN2 LMCD1 ABCC3 FBXO5 EXO1 PCNA FAM111B POC1A UGT2B15 PEX1 STKLD1 ASPH TFF1 THNSL1 ORC1 CCDC150 KIF11

Column: cd-23-0857_table_s4_suppst4.xlsx-NK_F2-pNK19_FU2_shared_HSP
Genes (95): PTGES3 CLN3 IL16 NIBAN1 NLRC3 CD300A HSPH1 GNA15 CTSA SLC30A1 HSPA1A SLC5A3 IL10RA ITGA1 FAM107B ANXA1 SCML1 HLA-DMA SRGAP3 WHRN HSP90AB1 CCT3 IGFLR1 CCT4 MRPS6 APOBEC3G SOX4 GRAMD1B SELL FLOT1 TAGLN2 VIM DNAJA1 FXYD2 CXCR3 CPNE7 TIAM1 TNFRSF11A CD44 RASSF8 RAB38 CCT6A LSR KIAA0319L CEBPD FKBP4 CTLA4 REPIN1 KLRC1 RALA PDE4DIP STIP1 HLA-DRB1 IL7R MUC20 HSPB1 MOB3A GIMAP8 IGFBP4 LGALS3 CD74 AHI1 GNG8 MRPL18 DUSP16 GALNT2 OASL CARD19 HSPD1 HLA-DRA AHSA1 PI16 GIMAP7 HSPE1 PPP1R2 CACYBP SOD1 GIMAP5 TAB2 TRIM8 PLP2 CCR7 LMNA DYNLL1 HSP90AA1 TCF7 GIMAP1 HLA-DQA2 CHORDC1 TBCD NCDN HSPA8 KDM5B MYO7A BAG3

Column: cd-23-0857_table_s4_suppst4.xlsx-NK_F2-pNK20_FU2_shared
Genes (81): MT2A H1-3 TPX2 DHFR MKI67 STIL TOP2A TYMS KIF15 RAD51 UBE2C ASF1B CCNA2 E2F8 SHISA7 FOXM1 E2F7 SLC25A10 NDC80 INAVA CBY3 H2AC12 AURKB SCARA5 POLQ CLSPN ERCC6L RAD54L H3C3 RRM2 CPVL TUBA1B SYNPO2L H1-1 CCNF CDC20 PCLAF MELK H1-4 ERVW-1 HSD17B6 HSF5 IDH2 CCNB2 HMGB2 H3C8 DIAPH3 DLGAP5 TUBB C21orf58 CEP15 KIFC1 CFAP53 HJURP TICRR CDCA5 KNL1 EZH2 PARPBP NCAPD2 NUF2 BMAL2 BIRC5 LMNB1 MT1E H1-2 H4C3 CDK1 KIF11 KIF23 PLK1 ASPM FBXO5 H1-5 E2F2 ZWINT CDCA2 KCNIP2 HOXA7 CENPE MCM7

Column: cd-23-0857_table_s4_suppst4.xlsx-NK_F2-contaminant_3
Genes (92): GSPT1 PPP2R5C CD3G LCK MYL6 TMSB10 ITK DUSP5 CLEC2D TNFRSF1B CD8A ANXA5 HLA-DPA1 THEMIS FLNA CD8B PBXIP1 HLA-E CD6 PDCD1 STAT1 LRRFIP1 TNFSF9 TENT5C HLA-A B2M CAPN2 GBP1 YWHAB TLE5 RNF213 EMP3 CD3E CST7 CTLA4 IL32 OASL HLA-DRB5 MYH9 CD74 TAP1 SPOCK2 CAMK4 GBP5 LIME1 KLF3 EZR OPTN S100A4 HLA-DRB1 SAMHD1 RHOH SIT1 PSMB9 ANXA1 AKNA CD99 NCOR2 CD3D HLA-DQA2 CD5 IL2RG HLA-DRA CD52 NPDC1 ARHGDIB PTMS SRRT S1PR4 ETV7 FYB1 AHNAK ARID5B GZMH ORAI1 ARHGAP45 OAZ1 MYO1G LAG3 S100A10 SH3BGRL3 GRAP2 CD27 BCL11B HLA-C PLK3 WNK1 HLA-DQA1 LAT LAPTM5 HNRNPLL HLA-DPB1

Column: cd-23-0857_table_s4_suppst4.xlsx-NK_normal-pNK1_N
Genes (93): SAPCD2 RAD54L ATAD2 PSRC1 TMPO ABCG2 MELK CDCA5 ZNF594 TP73 HELLS CATSPERQ SPC25 PLK4 NEURL1B PLXNB2 UBE2C FGF2 SAC3D1 CENPF CDK1 E2F2 MXD3 TICRR BTBD19 CDCA2 LCAT CENPA H2AC16 HJURP MND1 FBXO43 RAPGEF3 NCAPG NUSAP1 FDXR H1-5 ZWINT EZH2 ANLN PIDD1 HMMR ZNF367 PBK CDCA8 ASPM ESCO2 KIF14 H3C8 H1-4 DHDH HMGB2 DYNC2I2 H3C2 SHCBP1 TUBA1B SMTN ANP32E PCLAF EME1 FOXM1 KIF15 H4C3 CDCA3 PKMYT1 DDIAS NECTIN4 NDC80 KIFC1 CEP55 TYMS TOP2A STMN1 H1-2 KIF24 CD70 MKI67 ORC1 E2F8 POLQ DDB2 HMGN2 H3C3 KIF4A H1-3 RRM2 UBE2T TUBB E2F7 FANCI MAD2L1 UHRF1 SKA3

Column: cd-23-0857_table_s4_suppst4.xlsx-NK_normal-pNK2_N
Genes (99): JAK1 TMEM14C ITGA1 SLC16A3 CORO1A SLC1A4 CKLF ENTPD1 GSTP1 RHOC CD3E DCXR ACP5 RPLP1 ATP5F1D RAC2 TPI1 CHCHD10 FUCA1 SIRPG TMIGD2 SELENOH GNAS MYL6 TNFRSF18 CSF1 CCL5 LAYN KLHL23 UBASH3B ADAMTS17 PSME2 ENO1 NME1 CD7 ITM2A YBX1 CD63 GZMA MYH9 COTL1 SLC25A39 NME2 G3BP2 NAP1L4 PLPP1 GAPDH ARPC2 ITGAE FCER1G LIMS1 SLC25A5 MYO1E GPR34 CD247 MIF PHYKPL ARPC1B CRIM1 H3-3A STAT3 P4HA2 ACTG1 NDUFA13 TMSB4X CAPG ACTR3 KIR2DL4 CFL1 ASB2 KRT81 PRKAR2B GEM LDLRAD4 BCL2L11 PRDX5 AFAP1L2 HCLS1 HOPX PFN1 FES ACTB MPG CDK2AP2 LSP1 S100A13 IL32 IRF4 DLL1 IKZF3 ZBTB16 SIX4 PPDPF GRAMD2B SURF4 PTMS CDH17 ISYNA1 NCR2
